Paper: PMC10326845
Source: Rummagene, which extracts columns of genes from supplementary tables. Genes are given as human symbols even where the study used another organism, and not in the table's order.

Column: Table_2.xlsx-Table_S2-Table_S2_The_marker_gene_sets_of_immune_signatures_biological_processes_and_DNA_repair_pathways
Caption: and the DNA repair pathways’ genes were downloaded from KEGG (28), as shown in **Supplementary Table S2**  Click here for additional data file
Genes (26): IL2RB ZAP70 C1GALT1C1 PIK3IP1 PTRH2 CETN3 NKG7 GZMH CD8A LCK AHSA1 GPT2 GEMIN6 CD3D CD3E CD69 CCT6B GNLY CD3G TIMM13 CD37 GZMK ADRM1 GZMA CSE1L MPZL1

Column: Table_2.xlsx-Table_S2-Unnamed_1
Caption: and the DNA repair pathways’ genes were downloaded from KEGG (28), as shown in **Supplementary Table S2**  Click here for additional data file
Genes (21): GM2A FCER1G ULBP1 F13A1 FGF7 IL1RN RNF128 FCGR3B NTRK1 GUSB TNFRSF11A GLUD1 TOX4 RARA UBA52 ADAM12 SIGLEC1 ADCY9 FKBP4 NOL11 ACTN4

Column: Table_2.xlsx-Table_S2-Unnamed_2
Caption: and the DNA repair pathways’ genes were downloaded from KEGG (28), as shown in **Supplementary Table S2**  Click here for additional data file
Genes (25): ATP10D FLT3LG GZMM CFLAR IFI16 HAPLN3 CD160 NFKBIA HLA-DMB DAPP1 HLA-DPA1 CD55 C3AR1 LTK SETD7 CCR5 CMKLR1 APOL3 TRIB2 FCRL6 ACAP1 HLA-DPB1 SIK1 ARHGAP10 LIME1

Column: Table_2.xlsx-Table_S2-Unnamed_3
Caption: and the DNA repair pathways’ genes were downloaded from KEGG (28), as shown in **Supplementary Table S2**  Click here for additional data file
Genes (25): NUF2 RGS1 CCL5 KNTC1 SELL KIF11 CCR7 CCNB1 AIM2 SAMSN1 PRC1 CCL4 IARS1 EXO1 DUSP2 ITK EXOC6 ETS1 BIRC3 BRIP1 ESCO2 TRAT1 RTKN2 CCL20 PSAT1

Column: Table_2.xlsx-Table_S2-Unnamed_4
Caption: and the DNA repair pathways’ genes were downloaded from KEGG (28), as shown in **Supplementary Table S2**  Click here for additional data file
Genes (25): ELMO2 SFXN3 LSP1 PKM ABHD3 SIRPG NDUFB9 AQP3 PGGHG AHNAK GLIPR1 CYLD ITGB2 ITGB1 GSS SMAD4 BZW2 FYN BMI1 TRADD STX4 IFITM2 CD63 COL4A1 KLF5

Column: Table_2.xlsx-Table_S2-Unnamed_5
Caption: and the DNA repair pathways’ genes were downloaded from KEGG (28), as shown in **Supplementary Table S2**  Click here for additional data file
Genes (26): CD300E TPK1 PTGS1 CASQ1 USP9Y EZH2 TAL1 TFEC NEFL GDE1 PDGFRL DARS1 SCG2 ATM IL34 DOCK9 CAVIN2 TIPIN SIGLEC6 EXOSC9 REPS1 CASP3 WIPF1 SIGLEC14 UQCRB NCOA4

Column: Table_2.xlsx-Table_S2-Unnamed_6
Caption: and the DNA repair pathways’ genes were downloaded from KEGG (28), as shown in **Supplementary Table S2**  Click here for additional data file
Genes (26): FGF2 LRRC32 PDCD1LG2 B3GAT1 SYNM MICA CEBPA CTSS ADA2 CD200 DPP4 GPR18 NRP1 CLEC10A NCR2 PRDX1 BCL6 CD84 PDCD1 PDCD6 MC5R CSF1R CDK5R1 CLEC4A CD83 NCAM1

Column: Table_2.xlsx-Table_S2-Unnamed_7
Caption: and the DNA repair pathways’ genes were downloaded from KEGG (28), as shown in **Supplementary Table S2**  Click here for additional data file
Genes (25): MAPK7 CDK5 AQP9 C1orf54 CARD8 CCL18 BTN3A2 CD36 MFAP3L KLHL7 LCORL IL10RB CD209 LAMC1 CD33 FADD FABP5 KLRF1 LGALS1 MINPP1 ACP5 LMNB1 MPL KRT80 FABP1

Column: Table_2.xlsx-Table_S2-Unnamed_8
Caption: and the DNA repair pathways’ genes were downloaded from KEGG (28), as shown in **Supplementary Table S2**  Click here for additional data file
Genes (26): DLEU7 CD68 CHRM3 CD96 BST1 BBS12 COL23A1 CD48 CD59 CD70 ADAM8 AHCYL2 COL5A3 CD53 CD52 CLEC7A COL4A4 CD6 DAB1 B3GALNT1 CD7 CD151 ALCAM CFHR3 CD47 TBX21

Column: Table_2.xlsx-Table_S2-Unnamed_9
Caption: and the DNA repair pathways’ genes were downloaded from KEGG (28), as shown in **Supplementary Table S2**  Click here for additional data file
Genes (26): ADAMTS12 IL17RA ILDR1 IL17RE C2CD4B CAMTA1 ANK1 IL17F CD40 ABCA1 SH2D6 IL17RC ANKRD22 IL17A IL17C B3GALT2 DRC2 TNIP2 CEACAM3 PTGDR2 CCR9 LONRF3 IL23A ABCB1 C2CD4A CA2

Column: Table_2.xlsx-Table_S2-Unnamed_10
Caption: and the DNA repair pathways’ genes were downloaded from KEGG (28), as shown in **Supplementary Table S2**  Click here for additional data file
Genes (26): NRP2 GNAI1 GSTA4 LAMP3 OSBPL1A DHFR ASB2 DNAJC12 DLC1 CDC25C CXCR6 BIRC5 CDC7 RNF125 GATA3 DUSP6 PDE4B EVI5 RBMS3 CENPF PHLDA1 CSRP2 DAPK1 PLA2G4A RAB27B TMPRSS3

Column: Table_2.xlsx-Table_S2-Unnamed_11
Caption: and the DNA repair pathways’ genes were downloaded from KEGG (28), as shown in **Supplementary Table S2**  Click here for additional data file
Genes (20): CD72 PELO CLEC5A MRC1 ITGA4 L1CAM MARCO PTGIR MNDA CCL3L1 LRRC42 LRP1 STAB1 MMP12 PLEK PRSS23 ST8SIA4 FOXP3 LIPA MS4A6A

Column: Table_2.xlsx-Table_S2-Unnamed_12
Caption: and the DNA repair pathways’ genes were downloaded from KEGG (28), as shown in **Supplementary Table S2**  Click here for additional data file
Genes (23): BACH2 AKNA TCL1A CD19 CLEC9A MICAL3 CD27 ARHGAP25 HLA-DOB CR2 ADAM28 CD180 MS4A1 FCRL2 PNOC SPIB CLEC17A CD79B BLK CCL21 GNG7 CD38 TNFRSF17

Column: Table_2.xlsx-Table_S2-Unnamed_13
Caption: and the DNA repair pathways’ genes were downloaded from KEGG (28), as shown in **Supplementary Table S2**  Click here for additional data file
Genes (18): ZCCHC2 FCRL1 HLA-DQA1 NIBAN3 SP100 FCRLA CD22 RUBCN CYBB TAGAP NCF1 STAP1 FCRL3 HDAC9 FCRL5 P2RY10 HVCN1 TXNIP

Column: Table_2.xlsx-Table_S2-Unnamed_14
Caption: and the DNA repair pathways’ genes were downloaded from KEGG (28), as shown in **Supplementary Table S2**  Click here for additional data file
Genes (14): MYC STAT5A STAT5B SOX5 ENPP1 CCNA2 SORL1 RUNX2 TLR9 CLCN5 FCER1A FCRL4 AICDA CDKN3

Column: Table_2.xlsx-Table_S2-Unnamed_15
Caption: and the DNA repair pathways’ genes were downloaded from KEGG (28), as shown in **Supplementary Table S2**  Click here for additional data file
Genes (25): FN1 DGKH CXCL1 CYRIA FUCA1 FCGR1A LST1 DPYD GRB2 FSTL1 BST2 CSF2RA GBP3 GLS2 CYTH1 DAXX AKT3 ERBB3 DLL4 AXL FASLG CRTAM F11R CTSZ CDH2

Column: Table_2.xlsx-Table_S2-Unnamed_16
Caption: and the DNA repair pathways’ genes were downloaded from KEGG (28), as shown in **Supplementary Table S2**  Click here for additional data file
Genes (25): CTSD ELMOD3 CREB3L4 HDGFL2 CTPS1 ABAT TOGARAM2 ENTPD5 KRT86 DCAF12 DYNLL1 GATA2 CSTB SMCO4 C5orf15 MLST8 CSF1 COX7A2L FST GPR137B CSTA CDHR1 CSNK2A2 METTL21A CLIC2

Column: Table_2.xlsx-Table_S2-Unnamed_17
Caption: and the DNA repair pathways’ genes were downloaded from KEGG (28), as shown in **Supplementary Table S2**  Click here for additional data file
Genes (16): GRIN1 PORCN DDX55 RPL37A KIR2DS1 PSMC4 GPRC5C UPP1 IL21R CYP27A1 HLA-E KIR2DS2 NOTCH3 DYRK2 AKR7A3 KIR2DS5

Column: Table_2.xlsx-Table_S2-Unnamed_18
Caption: and the DNA repair pathways’ genes were downloaded from KEGG (28), as shown in **Supplementary Table S2**  Click here for additional data file
Genes (20): PTGES2 ITGAM PSAP FCGR2B CD14 S100A9 IL18BP FCGR3A S100A8 ITGAL CCR2 CD86 CXCR4 PTGER2 GPSM3 PARVG FCGR2A CD2 IL4R FERMT3

Column: Table_2.xlsx-Table_S2-Unnamed_19
Caption: and the DNA repair pathways’ genes were downloaded from KEGG (28), as shown in **Supplementary Table S2**  Click here for additional data file
Genes (26): ICAM2 KIR2DS4 FUT4 CD101 NFATC2IP MICB ITIH2 KLRC1 IL32 KDM4C CNPY4 BTN2A2 KLRG1 CRTC3 ISM2 CD109 KIRREL3 CNPY3 SDCBP HSPA4 LILRB5 LAMP2 HSPB6 CRTC2 CREB1 CSF2

Column: Table_2.xlsx-Table_S2-Unnamed_20
Caption: and the DNA repair pathways’ genes were downloaded from KEGG (28), as shown in **Supplementary Table S2**  Click here for additional data file
Genes (26): SPCS3 ATP6V1A CCNA1 C1QB VNN2 CAPG BCL2L1 TREML1 SLC25A37 TNFRSF6B ABCD1 CEACAM8 ATP5MG C1QC CD207 TNFSF14 SNURF TREM1 XPO6 CCL3L3 NOS2 SRA1 TREML4 CD302 ATP5F1B RHOA

Column: Table_2.xlsx-Table_S2-Unnamed_21
Caption: and the DNA repair pathways’ genes were downloaded from KEGG (28), as shown in **Supplementary Table S2**  Click here for additional data file
Genes (26): TMED2 NUCB2 HIGD1A RALB CBX6 GABARAP DDX17 FCAR PDIA4 PROK2 RNF141 SIRPA IDH3A MAGED1 KRT23 IL3RA ITGA2B ENG RETNLB DAB2 SERTAD2 GPX1 SEC14L1 IGF1 OFD1 OGT

Column: Table_2.xlsx-Table_S2-Unnamed_22
Caption: and the DNA repair pathways’ genes were downloaded from KEGG (28), as shown in **Supplementary Table S2**  Click here for additional data file
Genes (23): ALOX15 RDX AHCYL1 CSF3R INPP5F SLC18A2 TACSTD2 AMT ATIC ALDH9A1 ALDH1A2 ARL1 ATP5F1A CLTB PLAU AMPD2 ALDH3A2 ACADM RAB38 C1orf162 CAPZA1 LILRA5 RRAGD

Column: Table_2.xlsx-Table_S2-Unnamed_23
Caption: and the DNA repair pathways’ genes were downloaded from KEGG (28), as shown in **Supplementary Table S2**  Click here for additional data file
Genes (26): EIF4A1 CNR2 CCL1 FPR1 CD300LB HNMT CCL23 MS4A2 NPL BASP1 EIF1 CCL26 CCL14 IGSF6 GPR27 C5AR2 RNASE2 AIF1 VNN1 FES CNR1 FPR2 FZD2 FRAT2 GASK1B HK3

Column: Table_2.xlsx-Table_S2-Unnamed_24
Caption: and the DNA repair pathways’ genes were downloaded from KEGG (28), as shown in **Supplementary Table S2**  Click here for additional data file
Genes (16): IL5RA ST3GAL6 PDE6C GPR65 IRAG2 GIPR DACH1 ADGRE3 NR4A3 DEPDC5 P2RY14 DAPK2 PKD2L2 FOSB RRP12 GPR183

Column: Table_2.xlsx-Table_S2-Unnamed_25
Caption: and the DNA repair pathways’ genes were downloaded from KEGG (28), as shown in **Supplementary Table S2**  Click here for additional data file
Genes (17): CPA3 ITGA9 CPM SLC6A4 FTL SIGLEC8 CMA1 FCN1 RNASE3 EGR3 S100A4 ADAMTS3 PILRA PTGS2 ARHGAP15 HSPA6 CTSG

Column: Table_2.xlsx-Table_S2-Unnamed_26
Caption: and the DNA repair pathways’ genes were downloaded from KEGG (28), as shown in **Supplementary Table S2**  Click here for additional data file
Genes (20): ATP6V1B2 ASGR1 ASGR2 CFL1 CTBS ANXA5 TMBIM6 CD1D HIVEP2 DAZAP2 UPK3A IKZF1 PQBP1 MARCKSL1 ACTG1 MMP15 TEX264 PNPLA6 CFP MBP

Column: Table_2.xlsx-Table_S2-Unnamed_27
Caption: and the DNA repair pathways’ genes were downloaded from KEGG (28), as shown in **Supplementary Table S2**  Click here for additional data file
Genes (17): BTNL8 CXCR1 MMP25 MAK MGAM APOBEC3A INKA2 STEAP4 TNFRSF10C S100A12 HAL CXCR2 CHST15 CREB5 CDA FFAR2 CASP5

Column: Table_2.xlsx-Table_S2-Unnamed_29
Caption: and the DNA repair pathways’ genes were downloaded from KEGG (28), as shown in **Supplementary Table S2**  Click here for additional data file
Genes (7): CDKN3 CCNB1 CDK1 MAD2L1 RRM2 CDC20 PRC1

Column: Table_2.xlsx-Table_S2-Unnamed_30
Caption: and the DNA repair pathways’ genes were downloaded from KEGG (28), as shown in **Supplementary Table S2**  Click here for additional data file
Genes (107): TRIM24 MED20 IARS1 FZD2 IPO5 GPR176 GNL2 HAS2 LIN28B TM2D2 GBE1 DIMT1 FGF2 CPSF3 IGF2BP1 HDX BCKDHB ADH5 MSH6 SNX8 CDC123 DTD1 NMNAT2 PLRG1 SOHLH2 RRAS2 CCL26 INHBE NREP MTHFD2 ORC1 HAT1 GPX8 HMGA2 FANCB ASCC3 DNMT3B PDHB ARMC9 HAUS6 SLC24A1 UBE2K XPOT BOD1 HESX1 UGGT2 DDX1 RIOK2 CENPH TEX10 PAICS KIF7 OSTC FST TRPC4 ICMT ERCC2 DHX15 RAB3B RAD1 ARMCX2 ATP11C KIF20A HTR7 CDH6 GDF3 BBS9 XXYLT1 MTHFD1L DIAPH3 RTRAF ROR1 RARS2 XRCC5 HAUS1 RPF2 MRPL3 DCUN1D5 EIF2AK4 HDAC2 SIRAL1 SNRPD3 TET1 SEC11A MYCN UTP6 TBC1D16 EIF2B3 PLAA MMADHC PFAS DLGAP5 DACT1 MTREX TBCE SAMM50 ACTRT3 SLC25A3 TRNT1 CENPI RARS1 APLP1 ALX1 MIS18A DPH3 C14orf119 BMPR1A

Column: Table_2.xlsx-Table_S2-Unnamed_31
Caption: and the DNA repair pathways’ genes were downloaded from KEGG (28), as shown in **Supplementary Table S2**  Click here for additional data file
Genes (10): TNFRSF9 IL2RA CD28 TNFRSF4 CD24 ICOS CD27 CD69 CD3E PDCD1

Column: Table_2.xlsx-Table_S2-Unnamed_32
Caption: and the DNA repair pathways’ genes were downloaded from KEGG (28), as shown in **Supplementary Table S2**  Click here for additional data file
Genes (7): VEGFA FLT1 PECAM1 CD34 ANGPTL4 ESM1 KDR

Column: Table_2.xlsx-Table_S2-Unnamed_34
Caption: and the DNA repair pathways’ genes were downloaded from KEGG (28), as shown in **Supplementary Table S2**  Click here for additional data file
Genes (23): MLH3 EXO1 MLH1 MSH6 RPA4 PCNA POLD2 POLD3 RFC1 RPA2 MSH2 POLD4 RFC4 RPA3 SSBP1 MSH3 PMS2 RFC5 RPA1 LIG1 POLD1 RFC2 RFC3

Column: Table_2.xlsx-Table_S2-Unnamed_35
Caption: and the DNA repair pathways’ genes were downloaded from KEGG (28), as shown in **Supplementary Table S2**  Click here for additional data file
Genes (33): POLE APEX1 LIG1 PARP2 SMUG1 UNG MBD4 PARP3 XRCC1 MPG POLD2 NTHL1 APEX2 OGG1 MUTYH HMGB1 POLD4 TDG POLB PARP1 POLE2 NEIL1 POLD1 NEIL2 POLE3 LIG3 POLD3 PARP4 POLE4 FEN1 PCNA NEIL3 POLL

Column: Table_2.xlsx-Table_S2-Unnamed_36
Caption: and the DNA repair pathways’ genes were downloaded from KEGG (28), as shown in **Supplementary Table S2**  Click here for additional data file
Genes (41): RAD50 NBN UIMC1 POLD2 RAD51C RAD54B MRE11 BRCC3 ABRAXAS1 BABAM1 SEM1 TOP3B POLD1 RAD51 SSBP1 BABAM2 RPA1 POLD3 RPA2 TOP3A XRCC2 BRIP1 TOPBP1 EME1 RBBP8 RPA4 PALB2 ATM RAD54L XRCC3 BARD1 RAD52 POLD4 SYCP3 RPA3 BRCA1 RAD51B RAD51D BLM BRCA2 MUS81

Column: Table_2.xlsx-Table_S2-Unnamed_37
Caption: and the DNA repair pathways’ genes were downloaded from KEGG (28), as shown in **Supplementary Table S2**  Click here for additional data file
Genes (36): MCM4 DNA2 POLD3 POLD2 PRIM1 LIG1 RFC3 RNASEH2B SSBP1 RNASEH2C PRIM2 POLE POLA2 RFC4 RPA4 POLE4 POLE2 RPA1 RNASEH2A POLD4 POLA1 MCM6 POLE3 RNASEH1 PCNA MCM7 MCM5 MCM2 RFC1 RFC5 RPA3 FEN1 RPA2 POLD1 RFC2 MCM3
